Paper: PMC2811752
Gene lists read by software from the paper's tables and supplementary files (Rummagene). Names were converted to human gene symbols, whatever the organism studied; row order is not kept.

Column: v1.xml-Table_2-Genes
Genes (9): CAD, CDKN2B, CDR2L, EIF4H, HJV, MEF2B, TLR4, ZBTB43, ZFAT
